Paper: PMC9913679
Gene lists read by software from the paper's tables and supplementary files (Rummagene). Names were converted to human gene symbols, whatever the organism studied; row order is not kept.

Column: cancers-15-00663.nxml--Cell_Target
Caption: that have been registered on clinicaltrials.gov and are active or recruiting are demonstrated in **Table 3**  Non-comprehensive list of CAR-NK-based clinical studies which are active/recruitingCD33/CLL15T4BCMAPSMANKG2DNKG2DLCD19CD33DLL3-Claudin6
Genes (6): FOLH1, CD33, CD19, TNFRSF17, DLL3, KLRK1
